Gene lists read by software from the paper's tables and supplementary files (Rummagene). Names were converted to human gene symbols, whatever the organism studied; row order is not kept.

Genes (7): ZNF253, UBE2V1, DDR1, ZNF208, FGFR2, KLF6, MYO18A
Column: gni027.nxml--Gene_symbol
Caption: The probeset annotation that we are advocating is represented in **Table 4**  Representative annotation of several Affymetrix probesets from the U133 plus 2.0 GeneChipUBE2V1Kua-UEVTIAF1MYO18AZNF253FGFR2DDR1ZNF208COPEB

Paper: PMC549426
